Paper: PMC9500203
Source: Rummagene, which extracts columns of genes from supplementary tables. Genes are given as human symbols even where the study used another organism, and not in the table's order.

Column: Table4.xlsx-lightcyan1_module_gene-Gene
Caption: Click here for additional data file
Genes (2160): A2ML1 ABAT ABCA13 ABCA3 ABCA5 ABCA8 ABCB11 ABCC2 ABCC5 ABCC6 ABCG1 ABHD11 ABHD12B ABHD14A ABHD14B ABHD6 ABRACL ABRAXAS1 ACAA1 ACACB ACAD11 ACAD8 ACAT1 ACAT2 ACCS ACKR3 ACOX2 ACSF2 ACSL3 ACSM1 ACSS1 ACSS3 ACTA2 ACTG2 ACTR1B ACYP1 ADA2 ADAP1 ADARB2 ADAT2 ADCY9 ADCYAP1R1 ADGB ADGRA3 ADGRE1 ADGRF1 ADH6 ADHFE1 ADIRF ADORA2B ADRB1 ADSS1 ADSS2 AFAP1L2 AFDN AGBL2 AGPAT2 AGPAT4 AGPS AGR3 AGTRAP AHNAK2 AHSA1 AK1 AK7 AK8 AKAP13 AKAP14 AKAP8L AKAP9 AKR1B1 AKR1C1 AKR7A3 ALDH1L1 ALDH3B1 ALDH4A1 ALDH5A1 ALMS1 AMD1 AMIGO1 AMOT AMY1C ANAPC5 ANG ANGPTL2 ANGPTL4 ANKEF1 ANKK1 ANKMY1 ANKRD18B ANKRD28 ANKRD35 ANKRD37 ANKRD42 ANKRD54 ANKRD65 ANKS3 ANKUB1 ANKZF1 ANOS1 ANTKMT ANXA8L1 AP2B1 AP3M2 AP4M1 APBB1 APC APCDD1 APOA4 APOBEC4 APOL1 APOO APP APPL2 AQP10 AQP3 AQP5 ARB2A AREG ARFIP2 ARG2 ARGLU1 ARHGAP18 ARHGAP23 ARHGAP39 ARHGDIB ARHGEF17 ARHGEF26 ARHGEF4 ARID5A ARL2 ARL3 ARL4D ARL6 ARL8A ARLN ARMC10 ARMC2 ARMC3 ARMC9 ARMH1 ARMH4 ARPC5 ARRB2 ARSA ASB9 ASCL2 ASIC1 ASL ASPG ASPH ASRGL1 ASS1 ATG2A ATG4D ATG9B ATP1B1 ATP1B3 ATP2C2 ATP5IF1 ATP6V0A1 ATP6V0A4 ATP6V1D ATP7B ATP9A AUNIP AURKB AVPI1 AZGP1 AZIN1 B3GALNT1 B3GNT3 B3GNT5 B3GNT8 B3GNT9 B9D1 B9D2 BACE1 BACE2 BAD BAIAP3 BARX1 BASP1 BBOF1 BBOX1 BBS1 BBS12 BBS2 BBS4 BBS5 BBS9 BCAS3 BCAS4 BCL2L11 BCL6 BCL7A BCO2 BEND5 BEND7 BEST4 BFSP1 BID BLOC1S4 BMAL2 BMERB1 BMF BNIP3 BPHL BPIFA1 BPIFB1 BPIFB2 BRD3OS BRME1 BSCL2 BST1 BTBD16 BTBD3 BTC BTG1 BTG4 C10orf67 C10orf95 C11orf16 C11orf52 C11orf71 C11orf91 C12orf60 C12orf75 C12orf76 C14orf132 C16orf54 C17orf107 C19orf18 C19orf44 C1QTNF5 C1orf141 C1orf226 C1orf87 C20orf141 C20orf96 C21orf58 C22orf15 C2CD2L C2CD4B C2CD5 C2orf81 C3orf18 C3orf52 C4BPA C6orf118 C7orf57 C8orf82 C9orf152 CA14 CABCOCO1 CACNB2 CACNB3 CACNG6 CAD CADM4 CALB1 CALM2 CALML4 CAMSAP1 CAMSAP3 CAP2 CAPG CAPN12 CAPN14 CAPN15 CAPN8 CAPN9 CAPS CAPS2 CAPSL CARD6 CARF CASP7 CAT CATIP CATSPER2 CATSPERD CAVIN3 CBS CBY1 CBY2 CC2D2A CCDC102A CCDC106 CCDC121 CCDC125 CCDC13 CCDC136 CCDC137 CCDC138 CCDC14 CCDC146 CCDC148 CCDC157 CCDC17 CCDC170 CCDC180 CCDC181 CCDC191 CCDC24 CCDC28A CCDC3 CCDC30 CCDC33 CCDC34 CCDC39 CCDC40 CCDC60 CCDC71L CCDC74B CCDC78 CCDC8 CCDC81 CCDC89 CCDC9 CCHCR1 CCL14 CCL15 CCL25 CCL28 CCN2 CCNB1IP1 CCNJL CCP110 CCR10 CCT2 CD164L2 CD24 CD274 CD302 CD33 CD36 CD38 CD47 CD55 CD59 CD81 CD86 CD99 CD99L2 CDC42EP2 CDC42EP5 CDH17 CDH3 CDHR3 CDHR4 CDK14 CDK20 CDK5RAP2 CDKL1 CDKL2 CDKL3 CDON CDS1 CDV3 CEACAM5 CEL CELSR1 CENPM CENPW CEP112 CEP120 CEP128 CEP162 CEP164 CEP170B CEP290 CEP41 CEP43 CEP72 CEP83 CEP89 CERKL CERS4 CES1 CES2 CES4A CETN2 CFAP100 CFAP107 CFAP119 CFAP126 CFAP141 CFAP144 CFAP157 CFAP161 CFAP184 CFAP20 CFAP206 CFAP20DC CFAP210 CFAP221 CFAP251 CFAP263 CFAP276 CFAP298 CFAP299 CFAP300 CFAP36 CFAP410 CFAP418 CFAP43 CFAP44 CFAP45 CFAP46 CFAP47 CFAP52 CFAP53 CFAP57 CFAP58 CFAP61 CFAP65 CFAP68 CFAP70 CFAP73 CFAP74 CFAP77 CFAP90 CFAP91 CFAP92 CFAP95 CFAP96 CFI CH25H CHADL CHCHD5 CHCHD6 CHDH CHLSN CHN2 CHP2 CHRNA10 CHST7 CHST9 CIB1 CIBAR1 CIBAR2 CIDEB CIMAP1B CIMAP3 CIMIP1 CIMIP2B CIMIP2C CIMIP5 CIMIP6 CIPC CKAP4 CKB CKM CLBA1 CLDN1 CLDN16 CLDN3 CLDN4 CLEC11A CLIC5 CLIC6 CLMN CLSTN1 CLU CLXN CMAS CMIP CMKLR1 CMSS1 CNGA4 CNKSR3 CNN1 CNOT10 CNTD1 CNTF CNTLN CNTNAP3 CNTNAP3B CNTRL COA4 COBL COG7 COL16A1 COL1A1 COL21A1 COL28A1 COL4A5 COL4A6 COL9A2 COL9A3 COMMD6 COPRS COQ10A COQ4 COQ8A CORO7 COX6B2 COX7A1 COXFA4L3 CPAP CPEB1 CPLANE2 CPNE2 CPQ CRABP2 CRACDL CRIP1 CRISP2 CROCC CROT CRY2 CRYZ CSF2RA CSH1 CSN1S1 CSTA CSTB CSTF1 CSTPP1 CTF1 CTNNAL1 CTSB CTSF CTSH CTXN1 CUEDC1 CUL7 CWH43 CX3CL1 CXCL14 CXCL16 CXXC4 CYB561 CYB561A3 CYB5D1 CYB5D2 CYB5R1 CYP27A1 CYP2B6 CYP2S1 CYP2U1 CYP3A5 CYP4B1 CYP51A1 CYSTM1 DACT2 DALRD3 DAPK2 DAW1 DBNL DBP DCAF16 DCBLD2 DCDC1 DCDC2 DCDC2B DCLK1 DCP1B DDAH1 DDX3X DDX43 DEFB1 DEFB124 DEGS2 DENND6B DEUP1 DGCR6L DGKA DHCR7 DHRS11 DHRS9 DIP2C DIPK1A DIS3L DIXDC1 DLEC1 DLK2 DLL1 DMD DMKN DMPK DMRT3 DNAAF1 DNAAF10 DNAAF11 DNAAF19 DNAAF3 DNAAF4 DNAAF5 DNAAF6 DNAAF8 DNAH10 DNAH11 DNAH12 DNAH2 DNAH3 DNAH5 DNAH6 DNAH7 DNAH9 DNAI1 DNAI2 DNAI3 DNAI4 DNAI7 DNAJA4 DNAJB13 DNAJB2 DNAJB9 DNAJC22 DNALI1 DNER DNPH1 DOC2B DOCK1 DOK7 DOP1B DPCD DPEP3 DPY30 DPYSL3 DPYSL4 DRAM2 DRC1 DRC10 DRC11 DRC12 DRC2 DRC3 DRC4 DRC5 DRC7 DRC8 DRC9 DRD2 DSCAML1 DSPP DTX4 DUOX1 DUSP10 DUSP14 DUSP18 DUSP19 DUSP28 DYDC1 DYDC2 DYNC2H1 DYNC2I1 DYNC2I2 DYNLL1 DYNLRB2 DYNLT1 DYNLT2B DYNLT3 DYNLT4 DYNLT5 DZANK1 DZIP1 DZIP3 E2F2 ECI2 ECRG4 ECT2L EDEM3 EDN2 EEF1AKMT1 EEF2KMT EEPD1 EFCAB10 EFCAB11 EFCAB12 EFCAB6 EFCAB7 EFEMP2 EFHB EFHC1 EFHC2 EFHD2 EFNB1 EFNB3 EGFL7 EHF EIF2AK1 EIF2AK4 EIF3C EIF4ENIF1 EIF5 EIF5A2 ELAPOR2 ELF5 ELFN1 ELK3 ELL3 EMC9 EMG1 EML1 ENAH ENDOG ENKD1 ENKUR ENO2 ENOSF1 ENPP3 ENPP4 ENPP5 ENTREP1 EPB41L1 EPB41L4B EPHA2 EPHB3 EPHX2 EPS8 ERBB4 ERC2 ERCC1 ERGIC3 ERICH3 ERICH5 ERLN ERMARD ERO1A ESD ESYT3 EXD3 EZH1 F12 F3 FABP4 FABP5 FABP6 FADS2 FAIM FAIM2 FAM107B FAM131A FAM131C FAM149A FAM161A FAM174A FAM181A FAM181B FAM184A FAM209A FAM216A FAM216B FAM219A FAM221B FAM229B FAM3D FAM43A FAM47E FAM50B FAM81A FAM81B FAM86B2 FAM90A1 FANCE FANK1 FASN FAXDC2 FBL FBLN1 FBLN2 FBLN5 FBRSL1 FBXL13 FBXL2 FBXL5 FBXL8 FBXO15 FBXO16 FBXO2 FBXO32 FBXO36 FBXW10 FBXW9 FDXR FER1L5 FER1L6 FEZ1 FGF21 FGFBP3 FGGY FHAD1 FHOD3 FILIP1 FJX1 FLACC1 FLVCR1 FMO4 FMO5 FNDC11 FOCAD FOLH1 FOLR1 FOSL2 FOXI1 FOXI2 FOXJ1 FOXM1 FOXO3 FRA10AC1 FRAT2 FRMD1 FRMPD2 FSCN1 FSCN2 FSD1 FTL FUT1 FUZ FXYD1 FXYD5 FYB2 FZD5 GAA GABRE GALE GALK2 GALM GALNS GALNT11 GALNT14 GALNT16 GARIN5A GAS2L2 GAST GATM GBP3 GCAT GCLM GCNT3 GDA GDF1 GDF15 GEMIN6 GET1 GFM2 GFRA1 GFRA2 GFUS GJB7 GLB1L GLB1L2 GLI2 GLIPR1L2 GLIPR2 GLIS3 GLRX GLS GLT8D1 GMEB1 GMIP GMPPB GNA11 GNA14 GNE GNG11 GON7 GP1BB GP6 GP9 GPAT2 GPC3 GPC4 GPD1L GPM6B GPR135 GPR155 GPR162 GPR176 GPX4 GPX7 GRAMD1C GRAMD2B GRB7 GRIA4 GRIN3B GRM4 GRN GRTP1 GSTA2 GSTA3 GSTA5 GSTM2 GSTM4 GSTT2 GTF2H4 GUCY1B1 GUF1 H1-0 H1-10 H1-4 H2AC19 H2AC20 H2AC25 H2BC26 H3C11 HABP4 HACD3 HACD4 HAGH HAGHL HAPLN2 HBA2 HBB HBD HCFC2 HDAC5 HDDC3 HEMK2 HEPACAM2 HES6 HEXB HEY1 HEYL HHAT HHLA2 HIBCH HIF1A HILPDA HIPK1 HK2 HLA-DQA1 HLA-DQA2 HLTF HM13 HMGB3 HMGN2 HMGN3 HMOX1 HMX1 HNMT HOATZ HOMER1 HOMER3 HPGD HS3ST3B1 HS3ST6 HS6ST1 HSD11B1L HSD17B8 HSF2 HSP90AA1 HSP90AB1 HSPA12A HSPA4L HSPA8 HSPBAP1 HSPBP1 HSPH1 HTRA1 HYAL4 HYDIN HYKK ICA1L ICAM4 ID1 ID3 IDNK IER5 IFI16 IFI27L2 IFNGR2 IFRD1 IFT122 IFT140 IFT172 IFT22 IFT25 IFT27 IFT38 IFT43 IFT46 IFT52 IFT54 IFT56 IFT80 IFT81 IFT88 IFTAP IGF1 IGFALS IGFBP2 IGFBP7 IGSF22 IHH IK IKBKE IL17RE IL19 IL1R1 IL33 IL5RA IL7 IMMP2L INF2 INHBB INKA2 INPP5E INPP5K INSIG1 INTU IP6K3 IPO4 IQCB1 IQCE IQCH IQCK IQCN IQUB IRF5 IRX2 IRX3 ISLR ISY1-RAB43 ISYNA1 ITFG2 ITGA9 ITGB4 ITPKC IVD JAG2 JARID2 JHY JOSD2 JPH3 JPT1 JRKL KALRN KATNAL1 KATNAL2 KATNB1 KBTBD11 KBTBD4 KCNB1 KCNE1 KCNH3 KCNK5 KCNK6 KCNK7 KCNMB4 KCNQ1 KCNRG KCNS3 KCTD1 KCTD11 KCTD12 KIAA1549 KIF13B KIF19 KIF1C KIF21A KIF24 KIF3A KIF3B KIF6 KIF9 KIFAP3 KIZ KLF17 KLHDC9 KLHL28 KLHL32 KLHL6 KLLN KMT5C KRT14 KRT15 KRT16 KRT17 KRT23 KRT5 KRT7 KRT8 KRTAP2-4 KTN1 KYAT1 KYNU L3MBTL1 L3MBTL2 LAMB1 LAMB3 LANCL3 LARP6 LCA5 LCA5L LDAF1 LDHA LDHB LDHC LDLR LDLRAD1 LDLRAD2 LDLRAD4 LDOC1 LEF1 LEKR1 LETM1 LGALS7 LGR6 LHFPL2 LHX3 LIAT1 LIG3 LIME1 LINGO2 LINGO4 LIPE LIPH LIPT2 LKAAEAR1 LMO7 LMTK3 LOC728392 LOC728743 LONRF2 LRFN2 LRP11 LRP2 LRRC10B LRRC17 LRRC18 LRRC20 LRRC23 LRRC34 LRRC36 LRRC42 LRRC43 LRRC45 LRRC46 LRRC49 LRRC56 LRRC61 LRRC71 LRRC73 LRRC75B LRRIQ1 LRRIQ3 LRRN3 LRTOMT LRWD1 LSM6 LSP1 LSS LTC4S LXN LY6D LY6G6C LY6H LY6K LYLDT1 LYNX1 LYPD2 LZTFL1 MACC1 MACIR MAFK MAGIX MAGT1 MAK MALL MAN2C1 MAOA MAOB MAP1A MAP1LC3A MAP2K7 MAP3K11 MAP3K13 MAP3K19 MAP3K9 MAP6 MAP7D1 MAP9 MAPK13 MAPK8IP1 MAPKAPK2 MAPKAPK3 MAPRE3 MARVELD1 MAST2 MAT1A MATN2 MB MBOAT2 MCAT MCM2 MCRIP2 MDFI MDH1B MDM2 MED13L MED25 MED30 MEIG1 MESP1 MET METRNL METTL27 METTL4 MGAT3 MGLL MGMT MGST3 MICAL2 MICALL2 MICOS13 MICU3 MID1IP1 MIEF1 MIER2 MIER3 MINDY4 MIPEP MIPOL1 MKRN2 MLF1 MMP1 MMP24 MMP7 MND1 MNMIP1 MNS1 MOCS1 MOK MORN1 MORN2 MORN3 MORN4 MORN5 MRNIP MROH6 MRPL11 MRPL44 MRPS31 MRTFB MRTO4 MS4A8 MSANTD3 MSH3 MSI2 MSLN MSMB MT-ND6 MT1A MT1B MT1E MT1F MT1G MT1H MT1M MT1X MT2A MT3 MTA1 MTARC2 MTG2 MTRFR MTSS1 MTSS2 MTURN MUC1 MUC15 MUC2 MUC20 MYB MYCBP MYCBPAP MYG1 MYL6B MYLIP MYLK MYO1A MYOF MYOM2 MYRFL MYZAP MZF1 MZT2A NAA50 NAALADL2 NADK NALF2 NANOS1 NAP1L1 NAPG NAT1 NAT14 NAV1 NBAS NBEA NBPF1 NCALD NCDN NCOR2 NDE1 NDOR1 NDRG4 NECTIN4 NEK1 NEK10 NEK11 NEK3 NEK9 NELL2 NEMP1 NEU4 NEURL1 NEURL1B NFASC NFIB NFIC NFKBIA NFKBIE NFKBIZ NHLRC4 NINJ2 NIT2 NLRP2 NME3 NME5 NME7 NME9 NMRK1 NNAT NNMT NOP53 NOS3 NOTCH4 NPEPL1 NPHP1 NPM2 NR2F2 NR4A2 NRARP NRBF2 NRG2 NRN1L NRP1 NRTN NSUN7 NT5DC1 NT5E NTF4 NUBPL NUCB2 NUDC NUDT14 NUDT18 NUDT7 NUDT8 NUMBL NUP210 NUP43 NUPR1 NUTM2A NVL NWD1 NXF2 NXF3 OAS1 OAZ2 OCEL1 ODAD1 ODAD2 ODAD3 ODAD4 ODF2 OLFML2A OMA1 OR1L6 OR7E24 ORAI2 ORAI3 OSBPL6 OSCP1 OTUD1 OTUD4 OVGP1 OXTR P2RY1 P4HA2 P4HTM PACRG PADI1 PAIP2B PALM PALM3 PALMD PAQR4 PASK PATL2 PAX3 PBX3 PCBD1 PCBD2 PCCA PCM1 PCNX4 PCSK1N PCSK4 PCSK6 PCYOX1L PCYT1B PCYT2 PDE4A PDE6B PDE8B PDK2 PDK4 PDLIM2 PDLIM4 PDP1 PDP2 PDZK1IP1 PEX11G PEX13 PEX14 PEX39 PEX6 PFN2 PFN4 PGBDF PGM2 PHEX PHF21B PHGDH PHTF1 PICALM PIERCE1 PIGQ PIGR PIGZ PIH1D2 PIK3IP1 PIM3 PIN1 PITPNM1 PKIB PKIG PKN1 PKP1 PLA1A PLAG1 PLB1 PLCB2 PLCB4 PLCE1 PLCH1 PLEKHA6 PLEKHB1 PLEKHG7 PLEKHH2 PLIN2 PLIN5 PLP2 PLPP1 PLPPR3 PLTP PLXNB1 PMAIP1 PMCH PMM1 PNLDC1 PNMA1 PNMA8A POC1B POLD2 POLI POLQ POLR2I POLR2J2 POMGNT2 POMT2 POMZP3 POP5 POPDC2 POTEF POTEM POU2AF2 POU2AF3 PPA1 PPARGC1A PPDPFL PPFIBP1 PPID PPIL3 PPIL6 PPOX PPP1R14B PPP1R15A PPP1R16A PPP1R26 PPP1R36 PPP1R42 PPT1 PRAF2 PRAG1 PRDM13 PRDX3 PRDX5 PREPL PRH2 PRICKLE2 PRKAR2B PRMT2IP PROC PROCA1 PROCR PROM1 PROM2 PRPF8 PRR18 PRR29 PRR5L PRR7 PRRT2 PRRT3 PRSS12 PRSS22 PRSS41 PRSS8 PRUNE2 PRXL2A PRXL2C PSD PSEN2 PSENEN PSPH PTGER2 PTGES PTGFR PTGR2 PTPRF PTPRH PTPRN2 PTPRT PWWP2B PXDC1 PYCR3 PYGB PYROXD1 PZP QKI QPRT QSOX1 QTGAL RAB20 RAB21 RAB26 RAB36 RAB3B RAB43 RAB44 RAB4B RAB5IF RABL2A RABL2B RACK1 RAD9A RADX RAET1E RAMP1 RAP2B RAP2C RARRES2 RASA3 RASIP1 RASL10A RBKS RBM24 RBM38 RBM43 RBM48 RCAN3 RDH10 RDH13 RDH5 REC8 REEP1 REEP2 REEP4 REEP6 REPIN1 RET RETREG1 REX1BD RFX2 RFX3 RGL1 RGL2 RGS22 RHBDL2 RHCE RHEBL1 RHOB RHOBTB1 RHOV RHPN2 RIBC1 RIBC2 RIIAD1 RIMBP3 RIMKLA RIMS1 RIMS3 RIOK3 RIPOR2 RMI1 RMP64 RNASE4 RNASEH2A RND1 RND2 RNF121 RNF122 RNF130 RNF135 RNF150 RNF19B RNF222 RNF4 RNF43 RNFT2 ROPN1 ROPN1L RORC RPA3 RPGR RPGRIP1L RPL22 RPL4 RPL5 RPP25L RPRML RPS23 RPS3A RPS5 RPS6KA5 RPUSD1 RRAD RRAGA RSPH1 RSPH10B RSPH14 RSPH3 RSPH4A RSPH9 RTL5 RUNX2 RUVBL2 S100A10 S100A2 S100A3 S100A4 S100A5 SAA4 SACK1A SACK1D SACK1G SAG SALL2 SAMD15 SAMD4A SAMHD1 SANBR SARAF SAT1 SATB1 SAXO2 SAXO4 SCAMP4 SCARF2 SCCPDH SCGB1A1 SCGB2A1 SCGB2B2 SCHIP1 SCLY SCN4B SCPEP1 SDC1 SDCBP SDHC SDS SDSL SEC14L3 SEC14L4 SEC22C SECTM1 SELENBP1 SELENON SELENOW SEMA3A SEMA5A SEMA6B SEPTIN5 SERPINA3 SERPINA6 SERPINB10 SERPINB11 SERPINB3 SERPINB4 SERPINB6 SERPINB8 SERPINE2 SERPINI2 SEZ6L2 SFN SFXN2 SFXN3 SGCB SGK1 SH2D1B SH3BGRL3 SH3GL1 SH3GL3 SH3TC1 SHANK2 SHISA4 SHISA8 SHKBP1 SIRT5 SIX4 SKIL SLC12A4 SLC12A6 SLC12A7 SLC13A3 SLC13A4 SLC15A1 SLC16A11 SLC16A3 SLC16A5 SLC1A5 SLC22A4 SLC23A1 SLC25A10 SLC25A14 SLC25A36 SLC25A4 SLC26A4 SLC27A2 SLC27A4 SLC27A5 SLC29A1 SLC2A10 SLC2A12 SLC32A1 SLC35F2 SLC38A2 SLC38A6 SLC41A1 SLC44A4 SLC47A2 SLC4A5 SLC4A8 SLC52A1 SLC52A3 SLC60A1 SLC6A16 SLC6A17 SLC7A1 SLC7A2 SLC7A4 SLC9D1 SLCO4A1 SLFN11 SLFN13 SLIT1 SLX1A SMARCD3 SMCO4 SMIM29 SMN1 SMO SMPD2 SMPD3 SMPDL3A SMYD2 SNAPC4 SNCAIP SNCG SNED1 SNORC SNRPD3 SNTB1 SNTN SNX8 SOD1 SORCS1 SOWAHA SOWAHB SOX4 SP140L SPA17 SPACA9 SPAG16 SPAG17 SPAG5 SPAG6 SPAG7 SPAG8 SPATA17 SPATA18 SPATA32 SPATA4 SPATA6 SPATA6L SPATA7 SPATS1 SPCS3 SPDYC SPECC1 SPEF1 SPEF2 SPG11 SPIRE2 SPMIP6 SPRY1 SPSB2 SQLE SRCIN1 SRD5A2 SRI SRRM3 SRXN1 SSB SSBP4 SSC4D SSH3 SSUH2 ST3GAL1 ST3GAL4 ST6GALNAC2 ST6GALNAC6 ST8SIA5 STAT6 STEAP3 STIM2 STK32C STK33 STK40 STOML3 STOX1 STOX2 STPG1 STRA6 STXBP4 SULT1A2 SULT1A4 SUN2 SVIL SVOPL SYNE1 SYNE2 SYNE4 SYNJ2 SYNPO2 SYT5 SYTL3 TAB2 TAF9B TAGLN2 TBC1D19 TBC1D31 TBC1D8 TBX1 TBXA2R TCEA2 TCEAL9 TCF7L2 TCFL5 TCP11 TCP11L2 TCTA TCTN1 TCTN2 TCTN3 TDP1 TDRD1 TDRD7 TECPR1 TEKT1 TEKT2 TEKT3 TEKT4 TENM2 TENT5A TENT5C TESK1 TESMIN TET1 TEX26 TFCP2 TGFB1I1 TGM1 TGM3 THRA TIAM1 TIMM10 TIMM10B TIMP2 TIMP4 TIPARP TIPE1 TLCD1 TLE1 TLE4 TLNRD1 TLR5 TM9SF1 TMC5 TMC6 TMCC2 TMCO5A TMEM107 TMEM121 TMEM123 TMEM138 TMEM143 TMEM14B TMEM17 TMEM190 TMEM191B TMEM212 TMEM213 TMEM216 TMEM218 TMEM231 TMEM232 TMEM237 TMEM254 TMEM273 TMEM50B TMEM52 TMEM54 TMEM61 TMEM65 TMEM67 TMEM68 TMEM74B TMEM80 TMEM9 TMEM91 TMEM97 TMEM98 TMOD3 TMPRSS7 TMSB10 TMSB4X TMT1A TNFAIP1 TNFRSF10A TNFRSF10D TNFRSF12A TNFRSF18 TNFSF10 TNIP3 TNNC2 TNNI2 TNNI3 TNPO2 TNPO3 TNS1 TNS4 TOGARAM1 TOMM34 TP53AIP1 TP53BP1 TP73 TPGS2 TPM4 TPPP TPPP3 TPST1 TRADD TRAK1 TRAPPC6A TRERF1 TRIM2 TRIM37 TRIM38 TRIM45 TRIP10 TRIP13 TRIT1 TRPC1 TRPC6 TRPT1 TSGA10 TSPAN1 TSPAN11 TSPAN19 TSPAN6 TSPYL4 TSTD1 TTBK2 TTC12 TTC16 TTC21A TTC27 TTC29 TTC38 TTC39C TTC5 TTC7B TTC9B TTLL1 TTLL10 TTLL12 TTLL13 TTLL7 TTLL9 TTYH1 TUB TUBA1A TUBB4B TUBB8 TUBE1 TUBGCP2 TUBGCP6 TULP3 TUSC3 TWF2 TXLNB UACA UBA1 UBE3D UBXN10 UBXN11 UCP2 UFC1 UFSP1 UGDH UGT1A6 UGT1A8 UGT2A1 UGT8 ULK2 ULK4 UNC119B UNC5B UNC93B1 UNCX USP32 VAMP5 VARS2 VCAN VDAC2 VEGFA VGLL1 VMAC VMO1 VPS18 VPS37D VRK3 VSIG8 VSTM2L VWA2 VWA3A VWA3B VWA7 VWC2L VWCE WARS2 WBP1 WDR19 WDR31 WDR33 WDR35 WDR38 WDR49 WDR54 WDR73 WDR86 WDR90 WDR93 WDR97 WFDC3 WFDC6 WFS1 WLS WNK2 WNT4 WNT5B WRAP53 WSB2 WWC1 XDH XK XPNPEP3 XRCC1 YBEY YIPF2 YWHAZ ZBBX ZBED2 ZBED3 ZBED8 ZBTB16 ZBTB21 ZC2HC1A ZC2HC1C ZC3H6 ZCWPW1 ZDHHC1 ZDHHC11 ZDHHC18 ZDHHC2 ZDHHC21 ZDHHC9 ZFP3 ZFP90 ZFR2 ZG16B ZMYND10 ZMYND12 ZMYND15 ZNF106 ZNF107 ZNF154 ZNF185 ZNF20 ZNF214 ZNF22 ZNF224 ZNF273 ZNF324B ZNF33B ZNF354B ZNF396 ZNF415 ZNF429 ZNF474 ZNF563 ZNF569 ZNF572 ZNF574 ZNF577 ZNF580 ZNF609 ZNF627 ZNF652 ZNF658 ZNF664 ZNF671 ZNF775 ZNF81 ZNF821 ZNF880 ZNHIT2 ZPBP2 ZSCAN18 ZSCAN2 ZSCAN20 ZWINT ZYX

Column: Table5.xlsx-Sheet1-Gene
Caption: Click here for additional data file
Genes (520): ABCC6 ABRAXAS1 ACSS1 ACYP1 ADGB AGBL2 AK7 AK8 AKAP14 ALDH1L1 ANKEF1 ANKMY1 ANKRD54 ANKUB1 AP2B1 APBB1 AQP10 ARHGAP18 ARL3 ARL6 ARMC2 ARMC3 ARMC9 ARMH1 ARMH4 ATG9B ATP5IF1 B9D1 B9D2 BAIAP3 BASP1 BBOF1 BBS12 BBS2 BBS4 BBS5 BBS9 BNIP3 BPHL BRD3OS BSCL2 BTBD3 BTG4 C10orf67 C11orf52 C12orf76 C1QTNF5 C1orf87 C22orf15 C2CD2L C2orf81 C3orf18 C6orf118 C7orf57 CABCOCO1 CACNG6 CALML4 CAPS CAPS2 CAPSL CATSPERD CBY1 CC2D2A CCDC102A CCDC121 CCDC13 CCDC146 CCDC148 CCDC157 CCDC170 CCDC181 CCDC191 CCDC30 CCDC39 CCDC60 CCDC74B CCDC78 CCDC89 CCL15 CCN2 CCP110 CD164L2 CDHR3 CDHR4 CDK20 CDKL1 CDS1 CEP290 CEP83 CERKL CES4A CETN2 CFAP100 CFAP107 CFAP119 CFAP126 CFAP141 CFAP161 CFAP184 CFAP20 CFAP206 CFAP20DC CFAP210 CFAP221 CFAP251 CFAP263 CFAP276 CFAP298 CFAP299 CFAP300 CFAP43 CFAP45 CFAP52 CFAP57 CFAP58 CFAP61 CFAP65 CFAP73 CFAP77 CFAP90 CFAP91 CFAP96 CHCHD6 CHN2 CHST9 CIB1 CIBAR2 CIMAP1B CIMAP3 CIMIP1 CIMIP2B CIMIP2C CLMN CLXN CNN1 CNTD1 CNTF COL21A1 COL9A3 COPRS COQ4 CRACDL CRIP1 CROCC CSTPP1 CTNNAL1 CTXN1 CYB5D1 DALRD3 DCBLD2 DCDC1 DCDC2 DCDC2B DDAH1 DEFB124 DENND6B DEUP1 DIXDC1 DLEC1 DMKN DNAAF1 DNAAF10 DNAAF19 DNAAF3 DNAAF4 DNAAF5 DNAAF6 DNAAF8 DNAH10 DNAH11 DNAH2 DNAH3 DNAH5 DNAH6 DNAH7 DNAI1 DNAI2 DNAI3 DNAI4 DNAI7 DNAJA4 DNAJB13 DNALI1 DNER DNPH1 DPCD DPY30 DRC1 DRC10 DRC11 DRC12 DRC2 DRC3 DRC4 DRC5 DRC8 DUSP18 DUSP28 DYNC2H1 DYNC2I1 DYNC2I2 DYNLL1 DYNLRB2 DYNLT1 DYNLT4 DZANK1 DZIP1 DZIP3 ECT2L EFCAB10 EFCAB12 EFCAB6 EFCAB7 EFHB EFHC1 EFHC2 EFNB3 EIF4ENIF1 EML1 ENKD1 ENKUR ENO2 ENPP5 EPB41L4B ERBB4 ERICH3 FAM161A FAM229B FAM47E FAM81A FAM81B FANK1 FAXDC2 FBXL13 FBXL2 FBXO15 FBXO16 FBXO36 FBXW9 FDXR FHAD1 FILIP1 FNDC11 FOCAD FOXJ1 FUZ GARIN5A GET1 GLB1L GLT8D1 GON7 GP1BB GPC4 GPR162 GRIN3B HACD4 HLTF HSF2 HSPBP1 IDNK IFT140 IFT172 IFT22 IFT27 IFT38 IFT43 IFT46 IFT52 IFT54 IFT56 IFT80 IFT81 IFT88 IFTAP IGFBP2 IK INHBB INPP5E IPO4 IQCE IQCH IQCK JHY KATNAL1 KATNAL2 KCNE1 KCNRG KIF19 KIF3A KIF3B KIFAP3 KLHDC9 KLHL6 KLLN LARP6 LCA5 LCA5L LDLRAD1 LDLRAD4 LOC728392 LRRC23 LRRC34 LRRC36 LRRC43 LRRC46 LRRC49 LRRC56 LRRC61 LRRC71 LRRC73 LRRIQ1 LRRIQ3 LRTOMT LRWD1 LZTFL1 MAGIX MAK MAP1A MAP3K19 MAP6 MAP9 MAPRE3 MDH1B MIPEP MLF1 MNS1 MOK MORN2 MORN3 MORN5 MRNIP MRPS31 MS4A8 MSH3 MYCBP MYCBPAP MYLK MZF1 NAT14 NBEA NCALD NEK10 NEK11 NEURL1B NHLRC4 NME5 NME7 NME9 NPHP1 NSUN7 NUDC NWD1 NXF2 ODAD2 ODAD4 ODF2 OSBPL6 OSCP1 P4HTM PACRG PALMD PCNX4 PCYT1B PDE6B PEX11G PFN2 PFN4 PGBDF PHTF1 PIERCE1 PIH1D2 PKIG PLCH1 PLEKHB1 POLQ POLR2I POMT2 PPIL6 PPOX PPP1R16A PPP1R36 PPP1R42 PRDX5 PRR18 PRR29 PRR7 PRSS12 PSENEN PTGER2 PTPRT PZP RAB21 RAB36 RABL2A RBKS RBM24 REC8 REEP2 RFX2 RFX3 RGS22 RHEBL1 RHOBTB1 RIIAD1 ROPN1L RRAD RSPH1 RSPH10B RSPH14 RSPH4A RSPH9 RTL5 RUVBL2 SAXO4 SEC14L4 SERPINI2 SFXN3 SHANK2 SLC13A3 SLC25A14 SLC38A6 SLC41A1 SLC4A8 SLC52A1 SLC7A2 SLFN13 SLIT1 SMPD2 SMYD2 SNED1 SNORC SNTN SPA17 SPAG16 SPAG17 SPAG6 SPAG8 SPATA17 SPATA18 SPATA4 SPATA6 SPATA7 SPATS1 SPEF1 SPEF2 SPMIP6 SRD5A2 SSBP4 ST3GAL1 STK33 STOX1 STPG1 TCTN1 TCTN2 TEKT1 TEKT2 TEX26 TIMP4 TIPE1 TMEM107 TMEM138 TMEM17 TMEM190 TMEM212 TMEM218 TMEM231 TMEM232 TMEM237 TMEM67 TMEM68 TMPRSS7 TOGARAM1 TOMM34 TP53AIP1 TP53BP1 TPPP TPPP3 TPST1 TRIM37 TRIP13 TSGA10 TSPYL4 TTBK2 TTC12 TTC16 TTC21A TTC29 TTC5 TTLL1 TTLL9 TUB TUBB4B TUSC3 TXLNB UBXN10 UBXN11 ULK2 ULK4 UNC119B VWA3A VWA3B WBP1 WDR19 WDR38 WDR54 WDR73 WDR86 WFDC6 XPNPEP3 ZBBX ZC2HC1C ZCWPW1 ZDHHC1 ZFP3 ZMYND10 ZMYND12 ZNF106 ZNF214 ZNF474 ZNHIT2

Column: Table2.xlsx-differential_expressed_genes_2--Tag
Caption: Click here for additional data file
Genes (217): ADGB ADRA2A AGBL2 AGR3 AK7 AK8 AKR1B10 AKR1B15 AMY1C ANKUB1 APOE ARMC2 ARMC3 ARMH1 BEST4 C11orf96 C1orf87 C22orf15 CABCOCO1 CACNG6 CAPS CAPSL CCDC13 CCDC146 CCDC17 CCDC170 CCDC30 CCDC33 CCDC60 CCDC78 CCL15 CD163 CD164L2 CDHR3 CES1 CETN2 CFAP100 CFAP107 CFAP119 CFAP141 CFAP144 CFAP157 CFAP161 CFAP221 CFAP251 CFAP299 CFAP300 CFAP43 CFAP45 CFAP52 CFAP53 CFAP57 CFAP61 CFAP70 CFAP73 CFAP77 CFAP96 CIBAR2 CIMAP3 CIMIP1 CIMIP2B CIMIP6 CLXN CNN1 CROCC CTXN1 DAW1 DCDC1 DCDC2B DEFB124 DLEC1 DNAAF3 DNAAF6 DNAAF8 DNAH10 DNAH11 DNAH12 DNAH2 DNAH5 DNAH7 DNAH9 DNAI1 DNAI2 DNAI3 DNAI4 DNAI7 DNAJB13 DNALI1 DRC1 DRC12 DRC3 DUOX2 DUOXA2 DYDC2 DYNC2H1 DYNLT4 DZIP3 ECRG4 ECT2L EDN2 EFCAB10 EFHC2 ENKUR ENPP3 ERICH3 FABP5 FABP6 FAM20A FAM47E FAM81B FANK1 FBXO15 FILIP1 FNDC11 FOS FOXJ1 FRMPD2 GP1BB GPR162 GRHL3 GRIN3B GSTA5 HMOX1 HS3ST6 HSPB8 HYDIN ID1 IGFBP5 IGFBP7 INHBB KCNRG KLHL6 KRT14 KRT6B LCA5 LDLRAD1 LOC728392 LRRC34 LRRC36 LRRC46 LRRC71 LRTOMT LY6D LYPD3 MAP6 METTL27 MMP10 MNS1 MORN3 MORN5 MRNIP MS4A8 MYCBPAP NAT14 NCCRP1 NHLRC4 NME5 NWD1 ODAD2 ODAD3 ODAD4 OVOL1 OXTR PACRG PDE8B PIERCE1 PIH1D2 PLEKHB1 PLPPR3 PRR18 RAB36 RABL2A RFX2 RGS22 RIIAD1 RRAD RSPH1 S100A12 S100A8 S100A9 SAA4 SAXO4 SLC7A2 SLIT1 SNTN SPAG17 SPAG6 SPAG8 SPATA18 SPMIP6 SPRR1A SPRR1B SPRR2A SPRR2D SPRR2E SPRR2F SPRR3 SRD5A2 SSUH2 STOML3 TEKT2 TEX26 TFF3 TIMP4 TMEM121 TMEM190 TPPP3 TRIP13 TSPAN19 TTC29 TTC7B WDR38 WDR86 WFDC6 ZBBX ZC2HC1A ZMYND12
